Paper: PMC10940161
Gene lists read by software from the paper's tables and supplementary files (Rummagene). Names were converted to human gene symbols, whatever the organism studied; row order is not kept.

Column: 41434_2023_423_MOESM1_ESM.pdf-1-Gene; 41434_2023_423_MOESM1_ESM.pdf-1-Gene_1
Genes (20): IFIT1B IFI44 IFI44L SIGLEC1 RSAD2 OAS1 HERC5 LY6E IFI6 OAS3 EPSTI1 RTP4 USP18 ISG15 IFI27 SPATS2L IFIT3 OAS2 MX1 PLSCR1
